Source: Rummagene, which extracts columns of genes from supplementary tables. Genes are given as human symbols even where the study used another organism, and not in the table's order.

Genes (7): IL10, IL6, MYC, PCNA, STAT3, TJP1, USP5
Column: ijbsv21p6697s1.pdf-0-Gene_Symbol

Paper: PMC12631106
